Source: Rummagene, which extracts columns of genes from supplementary tables. Genes are given as human symbols even where the study used another organism, and not in the table's order.

Genes (7): IL10, CTLA4, TBX21, GATA3, GAPDH, IL4, IL2
Column: bsr-40-bsr20190397.nxml--Gene
Caption: specifications indicated in the SYBR Premix Ex Taq™ kit (TaKaRa, Japan). Aided by primers (**Table 1**)  Primer sequences used in real-time PCR are written in 5′–3′ directionMALAT1miR-155CTLA-4IFN-γIL-2T-betIL-4IL-10GATA3GAPDHU6β-actin

Paper: PMC7024843
